Gene lists read by software from the paper's tables and supplementary files (Rummagene). Names were converted to human gene symbols, whatever the organism studied; row order is not kept.

Genes (7): KRT1, KRT10, KRT3, KRT4, KRT5, KRT7, KRT9
Column: 41598_2022_Article_15160.nxml--LCS_ID
Caption: K group—sensors located in Krakow urban area (Table **1**)  Sensor location (district) and elevation in KrakowK1K2K3K4K5K6K7K8K9K10

Paper: PMC9244891
